Paper: PMC3666099
Gene lists read by software from the paper's tables and supplementary files (Rummagene). Names were converted to human gene symbols, whatever the organism studied; row order is not kept.

Column: v1.xml-Table_1-Gene
Genes (7): TNNI3 MYH7 LMNA MYBPC3 TNNT2 TPM1 ACTC1

Column: v1.xml-Table_3-Gene
Genes (9): MYBPC3 PLN TNNI3 ACTC1 TNNT2 TPM1 LDB3 MYH7 LMNA
